Gene lists read by software from the paper's tables and supplementary files (Rummagene). Names were converted to human gene symbols, whatever the organism studied; row order is not kept.

Genes (7): GFAP, MMP9, IL6, APOE, TGFBR2, MAP2, IL17A
Column: 42003_2025_7566_MOESM2_ESM.pdf-13-Iba1_1

Paper: PMC11876345
